Paper: PMC7907669
Source: Rummagene, which extracts columns of genes from supplementary tables. Genes are given as human symbols even where the study used another organism, and not in the table's order.

Column: mmc1.docx-0-S0
Caption: Supplementary Table 1
Genes (18): RPS26 PSMD1 RPS17 RPS25 RPS13 RPS19 RPS24 FAU RPS27 RPS18 RPS23 RPS29 RPS21 RPS15 RPS28 RPS5 RPS16 RPS20
